Gene lists read by software from the paper's tables and supplementary files (Rummagene). Names were converted to human gene symbols, whatever the organism studied; row order is not kept.

Genes (39): MMP14, FN1, IHH, FST, AR, ITGB1, APP, NEBL, ROBO2, LAMB2, SOX9, NOTCH2, CDK6, TPM1, RTN4, CAPZA2, SEMA5A, MAP3K1, CD9, VEGFA, EGR2, MAP1B, EDNRA, TGFBR3, TUT4, SMAD4, SPTA1, UBE2B, CCN1, RYK, SLITRK3, WWTR1, CXCL12, GJA1, CTNNA2, KIT, ARHGEF2, DAB2, INHBA
Column: genes-11-00815.nxml--Gene
Caption: gene symbols, fold changes in expression, corrected p values, and LogFC are shown in **Table 2**  Gene symbols, ratio of fold change in expression, corrected p values, and LogFC of studied genesVEGFACYR61AREGR2EDNRANEBLTGFBR3GJA1FSTCTNNA2RTN4SLITRK3INHBACDK6LAMB2ROBO2IHHZCCHC11APPWWTR1CD9SEMA5AITGB1SMAD4MAP3K1UBE2BNOTCH2RYKSPTA1KITTPM1CAPZA2MMP14ARHGEF2FN1MAP1BSOX9CXCL12DAB2

Paper: PMC7397037
